Gene lists read by software from the paper's tables and supplementary files (Rummagene). Names were converted to human gene symbols, whatever the organism studied; row order is not kept.

Genes (605): GDPGP1, MEPE, HMGN1, PTGS2, DEFB116, ZFHX3, PHB2, FOSB, HIP1R, PI16, NMS, IHH, PRR29, CBX2, RPL37, CCK, CCS, CNP, MAGOHB, MCM5, ATP1A3, GTF3C5, ANKRD34C, MRPS33, IL12B, PROK1, TNFSF18, KCNK4, H1-8, GPR22, SETMAR, TMPRSS9, ARHGEF15, MPND, PKDCC, BCKDHB, KLK11, ABHD1, ABCF3, RNF166, EEF2, ADAMDEC1, SLC6A14, PSMG1, PIGG, SFT2D1, SIK1, TRIM21, DMPK, CCT5, MED31, MYH3, TNFAIP2, HLA-DRB1, CHRNB2, ANKRD46, ZNF497, MLST8, NOP56, PRXL2C, PHIP, PTGES2, TIGD7, TMX1, ATXN7L3, MYLK2, EPOR, SFTPB, DEFB1, CHRNG, MIDN, TP53AIP1, CENPW, NANOS3, EOMES, GIT1, OSR1, AMBN, KRT33B, TRIB3, NCF4, SLC25A41, TRIM7, ADD1, NES, DNAJC22, PRSS56, PSCA, TNFAIP1, MRPL49, SSTR3, JOSD2, C1QTNF6, GCSH, ZNF428, E2F6, RGS16, APC2, NLRX1, ZNF683, FABP12, CHST10, CNTN2, SNAI3, ODAM, KLK5, SMIM5, SACK1A, TUBB2B, RP1, SPDYE4, ZNF660, CYP1A2, CD207, GPANK1, GBP4, ZNF324, THAP3, TRAF7, TMEM220, TMIGD1, CIP2A, SPIB, TAF1C, DOK1, PERM1, PIK3R2, ZP4, PER3, AMDHD2, PLCG1, CIBAR2, ZNF446, TNNT3, NDUFA11, TFAM, SKOR1, NOP2, SPACA1, CD53, MXRA8, KIAA1143, CRYAB, CIDEB, ROGDI, KMT5C, TRPC4AP, PAGE3, METTL23, ENPP7, MRGPRX2, AGT, SH3GL1, ITM2C, HNRNPLL, ANAPC15, ERVFRD-1, GPR153, COL18A1, LRP10, SAP30BP, SYT8, RABGGTA, SPINK14, EMC2, TRMT61A, CPA1, HSF1, ETV3L, TRPM5, NAMPT, RNF44, TUBB1, PEG10, ZNF419, MYH7B, HEMK1, PACSIN3, RWDD3, ING1, INCA1, COL6A1, PRKAB1, TTF1, SLC38A12, FAM89A, SMIM43, CLDN19, LLGL1, NFRKB, WDR90, SGSH, ALDH1B1, DCTN4, NAGA, MEX3D, FDXR, HCCS, UAP1L1, DUSP15, NMUR1, CDK3, RNPS1, F2RL2, NOXA1, THYN1, MICAL1, CD81, SLC2A5, MXD4, CRIP2, BSDC1, DUT, TONSL, CLN8, KCNG2, SNRPG, TAFA3, HOXA6, SLC45A3, GSE1, SLC66A2, ZNF134, H2BC5, AMIGO3, ENC1, FLT3LG, DBP, NDUFV1, RPTN, TSEN15, SCNM1, DNMT3L, SLC49A3, P3H1, SOX11, KCNK18, YIPF2, MATN1, B4GALT2, HSBP1L1, CHAMP1, PRPF38B, IGSF22, HIF1A, NHLH2, ACTG1, PGF, XRCC3, POSTN, GABARAPL2, COL10A1, SCML1, VMAC, JPH4, TMEM11, AARD, ALKAL2, TMEM80, FICD, MAN1B1, DHRS2, DHX58, ESRRA, MXRA7, PEAK3, KCNK15, AP2M1, STX19, RAB26, RESP18, KLK3, SSTR1, NHERF2, ZNF460, KLK9, TRIP10, PRR27, EPX, HSPA2, BMI1, SMIM23, NDUFB4, SYS1, FNDC8, NSDHL, KRT222, BTC, PWWP2B, HLA-DQB1, IDI1, RBP3, ERCC2, ZMYND19, P2RY2, GBP2, YTHDC1, OR2H1, PTPN6, TCIRG1, ARHGEF25, GDI1, PIGT, GPR171, FKBP4, SLC25A22, ASGR1, PPP1R1B, ENO2, HSD17B13, ATP8B2, TMEM273, LTB4R2, RANBP3, LTB4R, BEST2, PSIP1, GRPEL1, CRELD2, EFCC1, SLC30A2, YJU2, C19orf81, LRRC42, JMJD6, FSCN2, KLF4, VOPP1, PIDD1, CENPM, FCRL4, SVIP, NEUROD1, MUTYH, ITGB4, CHRAC1, GMPPB, SHOX2, ECRG4, RNF222, FHL3, NAXD, SMIM22, CLXN, APMAP, DSG3, ZIK1, GPR108, ADPRM, CPNE7, SHARPIN, CD69, MMP17, KLF15, DMWD, SNN, ENTPD8, MAMDC4, RHOU, ANGPTL6, MORN4, TEX2, LMNB2, NAT9, TRIM59, IDH2, MPO, FASTKD3, ZNF692, BOD1, CCNQ, KCNA4, SLC25A45, SCO1, SYVN1, MYL12A, ZNF200, GPR17, C14orf93, ABCG4, SLC25A51, ELOB, CHRND, EXOSC3, C3orf18, CEP57L1, ZNF572, RPS19, KAT8, EXOSC8, MNDA, GLI4, PYCR3, KLHL35, N4BP3, CBX4, PELI3, CEP41, OXGR1, MYL12B, EMC10, ZNF501, RRP1, CDT1, HLA-DRB5, MED10, GARIN5B, ATP6AP1, IGFBP5, PLEKHG7, MROH6, SLITRK6, ACAP3, BARHL1, LUM, GPRC5D, VAPA, PLK5, DMRT3, SRXN1, TBXT, ZDHHC17, SULT4A1, PDIK1L, PARD6B, CSNK2B, EXTL1, CIRBP, CTU2, HNRNPA2B1, WDR24, G6PC1, MAP1LC3A, SDF4, APCDD1, SART3, IFI16, PYROXD2, CHRNE, C1orf226, POLR2L, PIANP, TP53INP2, ZC3H12A, ENGASE, ZBTB24, ARL6IP1, NDUFS8, POLDIP2, DOLPP1, TRPV6, TMBIM1, TP53I13, SLC34A3, ADAM7, GFUS, CYLC1, ZNF24, ATMIN, GINS2, SHFL, AIRE, MANBAL, PIRT, ZFP28, GSDMD, TAC4, NFKBIB, VAMP3, GATD1, FAABTP, KRT15, ECI2, ID2, PDZK1IP1, CSDC2, BHLHE40, NOP14, SMIM9, GBP7, GRIN2C, ZFP41, ATP6V0C, SYT6, PRSS36, SHPK, ZNF205, ZNF57, CEL, ATG4D, TMEM129, STMN1, KLK13, FBXW2, SNAPC3, CXCL14, KLC3, GORASP1, FAM186B, GPR142, C10orf71, PLEKHN1, DAZAP1, UBALD1, NRBP2, NECAB3, B4GALNT1, TIMM17A, THY1, MAPK15, TAF10, CBARP, DMAC2, GPS1, CYP11B1, PNLIP, PFKL, TFG, ENTPD2, ARL14EPL, TEKTL1, CDK5RAP3, FIBCD1, PLCD1, KAZALD1, VTN, GJA5, TSPAN17, CBX6, MYO19, TAGAP, CRACR2B, TSPAN4, ZG16B, IL18BP, UNC119, SIGLEC15, NSUN3, IQCN, CSN2, MTCH2, RAD51AP2, DCN, CA11, KHSRP, ZNF470, CDV3, CST7, SMC4, ARMC5, ZBTB49, ACAD8, TSSK3, RBPJL, IDH3B, SUN3, IRAK1BP1, ZNF384, ANKRD2, SOHLH1, PDGFB, RPL3, ZNHIT3, LCN12, NOTUM, KLHDC4, PHF20L1, LSM7, RGS11, FAM50A, FLII, NAGPA, SLC35F6, CYB5R2, GAA, ASB12, HRH2, METRNL, ZC2HC1C, ALX3, KLK14, MYL2, CHADL, ATG16L2, CEP19, MTERF3, CSRP2, MRPS25, SAXO4, UTP11, STATH, DVL2, CD151, OPRK1, RBCK1, DHPS, INTS11, SECTM1, SPANXN4, PTGDS, PSTPIP1, DMRTA2, ICAM3, KAT2A, CALM1
Column: 41598_2019_44877_MOESM2_ESM.xlsx-S5_Density_ranking-Archaic_by_length
Caption: Supplementary Tables

Genes (319): CBFA2T3, C12orf60, ACOXL, COL24A1, STARD6, IL7, KCNT2, IDO1, VIPR2, PDZD2, UNC5D, LINGO2, ENAH, EDA2R, UBE2H, SRPK2, MEGF10, RIF1, GPNMB, ACAD8, AHR, CYTIP, MTAP, MANBA, INTS6, SLC9A1, USP54, EMCN, POLD1, ANTXR1, VSNL1, SPNS3, SCO1, COQ8A, B3GALT1, RASEF, RBMS3, IRAK2, KAZN, DYRK4, TGIF2, NPNT, TRDN, PHACTR3, RAB28, TNFAIP8, CCN6, SACK1A, RFX1, ARFGEF3, PRKCI, ACAD10, BAZ1B, CLTCL1, SECTM1, WDR5, PJA2, SLA2, MMP26, ACSBG2, ANO3, LMBR1, GLI3, NCMAP, NECTIN1, MYL4, ITFG1, OXNAD1, LTBP1, TLL1, INTS12, USP26, CHST11, NFATC1, GABBR2, COL20A1, SPINK5, IKZF3, IFT38, NALCN, TMEM117, ADAMDEC1, EPPIN, SESN1, RREB1, NR1H2, PFKFB1, CERS6, TGM4, ZNF516, LDHB, LMNTD1, F8, ENOX2, PTPRN2, GPR153, VPS13D, AHI1, CUZD1, BCR, STOX2, DIAPH2, KCNQ5, KLHL31, FMN1, RADIL, CD81, SEZ6L, MARCHF3, TDRD5, DCBLD1, BEND2, CDC73, RBM14-RBM4, DST, IFT57, DCAF8, RBM4, MARK4, TDRD7, NELL1, MED26, WWC2, AGO3, FRMD8, MACC1, PACSIN1, KCNQ3, RNF13, CHRNB3, ILRUN, TCF7L1, TMEM179, PTPRJ, DPYSL3, LRRC2, RIC3, FIRRM, KTN1, MSH6, KAT7, LAT2, TDRD9, SPOPL, FANCC, RLF, AGBL1, KIFAP3, RIMKLB, GBP4, PRPF18, PTPN11, PALMD, FGD5, HMGN5, RNPEPL1, INPP5A, GUCY2F, MYH13, ERBIN, IMPG2, FBXO11, ARHGAP5, THSD1, GPATCH2L, SLC35F4, ZNF585A, TMEM237, DOP1A, CNOT4, RUNX2, HPGDS, PKN2, FAM117A, LEUTX, DDR2, CHCHD6, WDR49, SIRPD, TMPRSS7, SWT1, ANKUB1, NRXN3, PHLPP1, CSMD2, NUP214, PDZRN4, JCHAIN, WNK3, IFT43, LMF1, GCNT2, SPATA6, ADRA1B, SEC24D, SLC4A10, SYT12, SRRM4, WDR7, PSD3, AJAP1, KLHL6, CORO2B, PARM1, DNAAF11, OSBPL10, TNIP3, CTNNA3, CFAP54, TGIF2-RAB5IF, SFRP1, PAPPA, PRDM2, AMPH, SLC6A15, DENND2B, B3GNT5, MRAP2, ARHGEF9, IGF2R, FRMD4A, ADCY9, MINDY3, HDAC4, TRPM4, RFX2, CCDC158, SLIT3, MUC19, TMEM108, ENAM, ARHGEF6, TBC1D24, ARSJ, ANKMY1, PHKB, MRPL13, SACK1F, COA1, ADGRL4, PDE1A, NSD2, FGF13, BIRC6, SLX9, DAB2IP, TSHZ1, TRPC7, USH2A, LGSN, PTEN, TENM3, LRCH3, FANCA, PCNX2, POMGNT1, EDAR, NAA30, HSD17B4, ASCC3, ARHGAP19, WDR93, WWTR1, HMCN1, ZNF420, MYO3A, RAP1B, FAF2, RALYL, TUB, NADK2, RPRD1B, RAD54L, LHFPL3, CNOT10, STKLD1, TXNRD2, TCF3, GSTCD, CCR6, SCML4, TRPC5, REXO4, LRRC1, GOPC, EDEM3, MAD1L1, UPF2, JADE3, UNC79, ACSL4, AMMECR1, TBXAS1, WDR3, TAS2R1, UBR2, RAE1, POLA1, NLK, FBXW7, ZNF236, CFAP46, NCALD, GBP7, NTRK2, ARHGEF38, SRFBP1, RPS6KA6, SHOC2, LRRFIP1, EXOC6, RIMBP2, FSIP1, BCL2L11, STAC, GDAP2, MKNK1, DUT, SLC16A1
Column: 41598_2019_44877_MOESM2_ESM.xlsx-S5_Density_ranking-Human_archaic_ratio
Caption: Supplementary Tables

Genes (320): GNG12, RASGEF1C, ZZEF1, CLEC12A, ZFR, SH3RF1, RAPGEF6, HS2ST1, DZIP3, PTPRZ1, ANKRD12, NID2, WDR19, RABGAP1L, PDIA5, PLEKHA5, NEK1, SPMIP4, UGT2A2, TLCD4-RWDD3, HNF4A, ZMYND11, C10orf71, FEZ1, PKIB, PCMTD1, OPRK1, MYH15, FUT9, SH3D19, RNF19A, AMZ1, FDFT1, DLG5, RNGTT, ZNF346, PIP5K1C, GLI4, CFAP20DC, MYO18A, METTL8, PKHD1L1, LARS2, SLC2A9, SEC22A, PEX5L, ESR2, SLF1, RGS17, CEP120, PDZD8, HHLA2, INPP4A, MAPRE2, TMBIM6, ZRANB3, ADAM7, TP53BP1, ARID4B, MMS22L, CCNG2, NLRP1, IFI16, TMCC1, NRK, CHST10, FTCDNL1, TMCC2, ABI2, ESM1, EFCAB11, OSBPL8, SOX6, TRPC3, RASAL2, PPFIA1, MEF2C, MAGI3, SETDB2, LRRIQ1, TRRAP, EEA1, EFCAB6, EIF3E, WARS2, UBE2E3, PRKG2, MS4A4E, TBX15, MICU1, ACACA, CALCB, HOXA3, ZFP28, UXS1, MRE11, UNC13B, PTPN2, IKZF2, MLIP, HYDIN, SLC12A2, RBM6, ZFP41, VWC2, TEX14, SMCHD1, ANTXR2, SLAIN1, AKT3, PCNX1, TANGO6, C4orf36, SLC35D1, CYFIP2, ANKRD31, DIP2B, GPD2, SKAP1, XRCC4, BCL2L1, SGIP1, SCN8A, ZNF451, B3GLCT, NAA35, ATP10D, EPYC, KLHL32, RFX8, CDCA7L, ALDH1L1, ETFA, RAP1A, CASR, ZNF277, FIG4, RAD54B, MAN2A1, MYO7B, SIRPA, RBM26, CDKL3, FNIP1, RSRC1, MAMDC2, FAM13A, HIP1R, CIP2A, PARP8, MCU, CDC42EP3, ARHGAP17, PDHX, GPATCH8, CEP85L, ATP6V1H, MTRR, ASS1, ANKAR, AK5, GPR75-ASB3, TVP23C-CDRT4, TRPC4, LRRFIP2, VTA1, ABCA3, PLEC, LCLAT1, ZFAND3, RALGAPA1, EML5, HM13, CORO1C, SULT4A1, ENTPD4, CBLN2, CAAP1, TNS3, PRRC2C, EMSY, ZNF470, SLC39A8, ADGRE3, WDR44, SUPT5H, RAP1GDS1, MDFIC, MAP2K5, AQR, SLC66A2, CLIP4, ADCY5, SCAPER, SLC15A5, CSTPP1, B4GALT6, NSMCE2, TRPC4AP, FNDC1, PDE6B, BRWD1, CCDC88A, RUVBL1, SPTLC3, NCOR1, ZNF652, TVP23C, NCK1, CDH11, ZPBP, CUL1, ELP3, MFSD6, PAQR3, GSK3B, NOL4, AGPS, UBE3A, GPR63, KCNB2, DLG1, NF1, KCNG2, HMGCLL1, STXBP4, HS3ST4, ST6GAL2, FRYL, ELMOD1, CBLB, GPR156, FAM124A, ANKRD44, SLC35F1, DCBLD2, PPFIA2, SH3BP2, VPS13C, ASPM, QTRT2, PPP1R12A, VSTM4, CNNM2, MCM5, LAMA3, ZBTB49, PDGFD, ALCAM, SLC1A6, LITAF, B3GALT5, ACSL3, SLC41A3, PCDH17, HLA-DRB5, CHD6, AKAP9, PDE8B, USP15, OLFM3, PCDH11X, SNTB2, GNAQ, LAMC1, RABGAP1, SART3, SRBD1, TCIRG1, CDH2, CUL3, CALCRL, TMPRSS11F, MTF1, ADCY3, CDCA2, HEPH, IGSF22, IL1R1, SLC44A5, MIPOL1, VPS13A, RAB3GAP1, MAST2, ERMP1, GPSM2, ZNF675, YLPM1, PKP1, ANKRD34C, PEAK1, INSC, ZNF148, DTD1, SUGP2, MDN1, TSPAN8, RYK, ST3GAL6, NPSR1, MTF2, HIF1A, GIGYF2, TRPM1, ADGRG6, LONP2, POSTN, STAM2, MAP4K4, RIC1, SKAP2, ACSL6, EMC2, CYP7B1, KYNU, HBS1L, LRRC72, NCOA1, MID2, RBBP8
Column: 41598_2019_44877_MOESM2_ESM.xlsx-S5_Density_ranking-Archaic_human_ratio
Caption: Supplementary Tables

Genes (306): COG4, STAB2, UTRN, CCNK, DNHD1, GCA, ZNF516, SMUG1, FABP6, MEPE, MCM2, CHD3, SUMO3, MOGS, IFIH1, NUP205, ELOA, SHROOM2, ADSL, WWC2, NOTO, AAK1, CXCR1, SLC4A1, FHIP1B, RSPH9, ALAD, OSBP2, CD207, CD1C, HDAC10, TOP2A, RASA1, SPAG5, CFAP47, PPAN-P2RY11, NFASC, PGM1, IGBP1, EPPIN-WFDC6, CDK5RAP2, TBC1D22A, CDK16, SYCE3, ABHD14A-ACY1, RAB11FIP1, RPL3, FAAP100, NCOA6, SH2B3, STARD9, PLIN5, DOCK8, APLF, SDR42E1, PNLIP, PIGZ, LAMA1, BPIFA3, FBXW5, FOXM1, RPGR, ABCA8, SRRM3, EYS, KIF18A, HTT, AKAP4, VIT, FMR1, DSG4, SARS2, HMCN1, OTUD5, PNPLA7, SLC12A1, EPHB6, C2CD3, TNRC18, ITGA11, KATNA1, USH2A, BEND2, GBP5, LAMP1, TNFSF15, NPFF, PCNT, NSMCE1, C10orf62, STAT2, HERC5, RPTN, FUT4, OPRM1, AGXT, ANKK1, SSH2, BOD1L1, SDS, COL11A1, SLX4, CSGALNACT1, HEATR1, DMXL1, UIMC1, PROKR1, TECTA, HSCB, SPTA1, SPAG9, CCT6B, KRTAP19-8, MMP11, GBP7, TKTL1, SYNRG, PLAAT5, MARCO, KCNV2, CR2, NOP14, VCAN, PTPN4, DMRT3, RNF135, LIPC, TMPRSS3, MYH3, IFT74, TCF3, AVPR2, BRPF3, AKR7A2, COL28A1, NHEJ1, DNMT3L, RAB35, COL6A3, CTRC, LARP1B, SUV39H1, IL10RA, SLC33A1, MYO9B, CIMIP2A, LMNB2, COPA, GGT6, ANKLE2, SPAG17, TSKU, VAV1, MRPL58, VPS13B, LTK, GPR143, GPR132, GLDC, SLITRK1, FRMD7, CAPN11, BCAS3, FRMD8, SPTBN5, MUC19, ACSM5, NEK6, AHR, DNAH11, SLC12A8, PDSS2, SLC2A11, DNAJC11, BRD2, RB1CC1, GPR179, DISP1, DNAH2, TTF1, GRM6, MAST4, LGSN, DPH1, LIPE, ABCB10, ZBP1, DST, SPMAP2, ARRDC1, NUTM1, SLC25A45, ABCC6, CAPN15, CYP2F1, PRKCH, PCLO, CFAP65, ARHGEF40, NR6A1, EIF4G1, NPHS1, LOXHD1, BAP1, COQ8A, PRDM2, SH2D3C, OR5K4, UBQLN3, CKAP5, STK36, RTL9, MAMLD1, KNL1, URI1, EVC2, TRO, ADAM32, ATF6, SYNE2, FAAH, SCAP, NLRX1, OR1K1, ZNHIT2, LYPLA1, EXOSC10, RUSC1, POLD3, TEX264, C1RL, MRPL53, ZNF185, KIF26B, DNAH1, MPP4, SIX5, CLCN1, ATRX, DHRS2, SPG7, STK32B, COL20A1, MRTFA, PTPRC, MCHR2, PRPSAP1, MFSD12, AKAP8, CTSC, CCND2, CUL4B, KIF15, TBKBP1, TTN, LYST, DDX60, TCHH, MRPL23, LRP1B, GPAA1, SPOCD1, DCST1, PGBD5, ERC1, APPBP2, MYEF2, FLT3LG, GOT1L1, UCP1, GPR68, STX11, FSHR, C3, RSPH1, VCAM1, ERI1, RABL6, NRIP1, KCNAB2, MUC5B, SLC35C1, KMT2C, SV2C, PHPT1, TIMP1, CHEK1, ALMS1, ASCC1, KRTAP24-1, TCF20, KCNS1, NFKBIE, DDX53, HERC6, IZUMO4, MPL, PRDM10, ABCC12, ZNF502, HR, MYO7B, CDH23, CASP5, ITGB4, TPO
Column: 41598_2019_44877_MOESM2_ESM.xlsx-S8_STRING_interactions-Human_IA_network
Caption: Supplementary Tables

Genes (1104): NIPBL, MVB12A, SDF4, HECTD3, MECOM, TAF7L, ABCG8, B4GALNT1, DPP9, LYPD3, OTOF, SFPQ, G6PD, AEN, ABL1, BICC1, KRTAP17-1, CSGALNACT1, PINK1, C1orf141, OBSCN, LDAH, FAM186B, ABCB9, EXOC3L1, CLCN5, SFT2D1, PIK3C2B, TRPM5, DNAH2, RNPEP, RREB1, ARCN1, CIMAP2, CIMAP1D, PDIA5, OR52J3, ZC3H4, DNAH11, ADGRG4, ANKS1A, AMPD2, KPNA5, PARD3B, MTHFD1L, MAN1B1, RPS11, DBP, PKHD1, NOTCH2, ZNF638, ITGA7, GABRB3, QTGAL, SUN3, ASPDH, MYH10, DNAH5, GIPR, FPGT, SYVN1, IL23R, OR14C36, ZNF347, ITGAM, CNGA1, BRAP, EIF2B5, CALCOCO2, PHF20L1, MPHOSPH9, LPCAT3, DCTN4, CRIM1, NEB, PSMD5, DNAH17, OSCAR, KIAA0586, PPM1A, MCUR1, PXDNL, STARD10, SKAP2, NOS2, LPIN3, EPB41L3, PDCD7, ENTREP2, SYNE4, CELA1, RIN2, PFKP, NAPEPLD, PRG4, NPHP4, RELN, MYO1A, SPAG17, TKTL2, AKAP3, TSSK1B, TAS2R7, NPR3, RAET1E, ULBP1, STXBP3, ADGRE2, NDUFS6, TRIM27, TPO, NUP210L, PIEZO2, PLCG1, PIH1D2, OR6Q1, OR4L1, E2F8, UTP3, CNGA3, SV2C, DNAAF1, MUC6, SEMG2, HOXA3, CLSTN1, LPA, ADRA2C, SNX13, PKD1L1, FNDC1, CARD14, SLC3A1, XYLB, UBR2, ZNF324B, KIRREL3, VCAN, KNL1, BPIFA3, KAT6A, FCSK, DDX24, ATXN1, COG8, SLC5A2, ARMC5, IQGAP3, EVPL, SLC38A6, DPP8, AASS, ZBP1, OR1A2, MAP3K8, APMAP, CES5A, HEPHL1, COPS4, UPP2, SH3BP1, SPTA1, ZBTB38, ARNT, SLC2A5, ABHD1, CAVIN3, FSTL1, UGGT2, THBS1, ATP8B4, CACHD1, BANK1, DYM, MGP, NDUFA3, GPR55, SLC7A7, GPKOW, BRD8, SPATA16, FGFBP1, PODXL, PCF11, LRRC58, CEP295, MTSS2, RTF2, PADI2, PTPN13, OGG1, CRTAP, ABCC2, TXNDC11, GGN, SLC22A14, LRRC18, NAA25, RFXANK, GGA2, ACVR1C, ELMO2, HMCN2, ITGA10, N4BP2, CD180, USHBP1, LYRM7, FAT3, KL, SS18L1, FAM174B, UTS2, AKAP14, OR51B4, OR6P1, TBC1D9B, CASP12, CIT, GDF2, ANTXR2, IRAK2, ESCO2, ZNF687, F2RL3, MCC, RNF213, INO80B, ADAM18, LDHD, BEST2, MTHFD2L, PLG, ZNF214, MYO9B, UGT1A4, KCNMB1, CDC14A, GBP5, IL3, KCNT1, REPS1, KALRN, GPRIN1, NTF3, DHRS7B, CATSPER3, DDX49, RGS9, CHD6, ARMC6, CDS1, ATM, PXN, HIF1A, DHX37, SYNM, MAGT1, ABCA4, HCN4, NES, LRRK1, PUM3, TTC29, UACA, WARS1, HPS1, OR1J4, MUS81, CFAP61, F3, ST3GAL3, CALD1, DISC1, DIS3L, EIF2AK4, ANKS6, SIRT5, COCH, USP20, ENPP4, TNIP1, ITIH6, PLEC, CAPN10, CASKIN1, SYTL3, BMP2K, CAPN14, LAMC3, MFAP4, ITPR1, GRM6, CREBBP, NOP14, PHETA1, PITRM1, PC, TARBP1, UVRAG, ADPRM, CDH16, AVPR2, KIF26B, YARS2, CPSF1, UBE2J2, DSG3, JDP2, GABRG3, THSD1, RXFP3, ABAT, GCKR, MXRA5, FGG, CAPS, SLC5A11, LYST, NFASC, DECR2, DNAH1, ZCCHC13, CPNE1, ITGA5, MYO9A, FLT3LG, BRD3, WRN, CPQ, HAUS2, WDR43, MESP1, TMEM80, SLC35G1, CCNP, CARD6, CHCHD3, STARD8, WDR87, GCNT4, SHROOM2, SLC26A11, CORO6, MRTFA, CDH9, ATP2C2, KIF15, IMPG2, MAP4, IGSF10, NR3C2, CCDC24, TLR8, OR1I1, DENND4C, ABCA13, KIF13B, CCDC88B, CFLAR, SLF1, MICAL3, RNF19B, SGMS1, HAUS3, SCGB1D2, FRAS1, CHST13, SLC26A9, CRB2, ICAM3, DENND1B, MPDZ, NCF4, PKD1L2, EPN3, S1PR5, RBL2, FEZ1, USP25, AVL9, MAGEA4, ADGRL1, CATSPERZ, IL22RA1, CYP2F1, CC2D1B, OR2Y1, ACSS1, MYO10, MOGS, DHODH, PLA2G15, RBM4, PYROXD2, HIRIP3, ARHGEF2, STIM1, LRP1B, CRADD, ADGRF1, SPEG, GK2, CEP162, H2BC1, MEIS1, SKOR1, C2orf81, NHLRC2, TSNARE1, C1R, BPIFB4, MAP4K1, CNGB1, TJP1, ITGA8, DKK4, SCRIB, FCAMR, FAAH, RBM12B, TTC19, SMG1, ETS2, TEX14, PHKA2, ENAM, TRAPPC3L, CORO1B, KIF19, TG, EML2, GNAS, DHRS2, TF, DCBLD2, LRGUK, DPH2, SLC9C2, WIPI2, AMBRA1, ARRDC5, LIMK1, SLC47A2, KCTD18, CCL26, TEKT2, CYGB, EOGT, TFF3, SACS, BCAT1, KANK3, CSNK1G2, RAB11FIP1, LAMA5, C2orf69, BPGM, IDO1, B4GALNT2, PER3, INSC, SWSAP1, ZNF546, MOGAT3, ADAM32, TEX15, DOCK4, SH3BGR, WDFY4, TAS2R9, SIK1, SH3D19, MXD4, MPP1, SPACA1, CCDC62, SYNE2, BNC1, ITGB8, BRCA2, MUCL1, RPL9, NMUR1, HEPACAM2, AKAP1, COL15A1, KRTAP6-3, LRP4, LRRIQ3, TXLNB, ODAD3, NIBAN2, RBL1, TAMM41, JUND, MUTYH, TFF2, SYNE1, AKAP4, ERBB3, RNF26, ISG15, MEPE, ZNF229, IL24, ZNF750, NCAN, SHPRH, CYLC1, CLSPN, FRMPD1, NTN3, FMNL3, SPTBN2, P2RY10, DOCK6, MAP2, AKAP6, TBCD, LONRF2, FBN2, DFFA, LRRC56, NT5C2, MCF2L, SNAPC4, TRPM1, DLAT, PPRC1, SYT6, MDN1, DSCAM, SVOPL, ANK1, UNC80, TEX2, PTCRA, ORMDL2, PCDH8, KIF18B, COL4A2, GFRA2, DAW1, PCLO, EGFLAM, ARHGEF11, PDILT, ALKAL1, SSH2, RPH3A, TOP1MT, FES, KSR1, MUC17, FABP12, CHL1, PLEKHH2, NEK6, KRT34, KLHL33, PLD2, FBLN1, NPSR1, ANKRD31, ADAMTS8, CCDC57, ATIC, SRRM2, AGT, WDR6, CD101, FHOD1, PCBP4, ENDOV, COL18A1, ZNF215, HRH4, GRM7, GGA3, FREM1, THBS4, WNK1, OBI1, SON, THADA, APEX2, CFAP157, OR9Q2, RBM23, FAM47E, LAX1, ZNF154, SPEM1, TOPBP1, MYOM3, ANKK1, PIGQ, GPNMB, AOX1, ANKRD24, ATOH1, ALAS1, USP28, OR6V1, NOTCH1, ATP13A3, EEF1D, CERKL, ADCY4, SPRTN, PALLD, WDPCP, MNMIP1, IFNK, CCDC186, TECTA, OR51I2, MIEF1, TAF1D, ADAMTS17, HOGA1, LAMB4, TAB1, ZFPM2, CRYBA4, PALB2, OR13C4, COL11A1, ESR2, DVL2, AGRN, DMP1, STX16, SH2D4A, KLHL28, SYT3, NMBR, SLC12A7, ESYT1, CHCHD4, TMOD4, OBSL1, CARD10, ZBTB24, FGF7, PDE1C, TINF2, HNF4A, ASMTL, RIF1, KIF4B, TEX264, PROK1, CDH23, NAGLU, DRC7, SLC5A5, DNAJC4, AARD, CDC42BPA, FBXL13, PLEKHG6, WIZ, KREMEN1, OR2J2, SCPEP1, EGR4, RPTN, DCHS2, CES3, MPP3, RORC, UNC13D, UNC5CL, ICE2, ARHGAP45, EXD3, BRS3, PEAK3, CDHR2, KCNJ8, ZC3H6, PLCH2, SPG11, PTPRE, RNF133, ENTPD4, SMC6, EFCAB6, OXGR1, MGA, IL16, USP35, LAMA1, OR6N1, ISLR2, FABP4, SERPINA10, MCPH1, GART, CERS4, HTATSF1, CATSPERE, LAMB1, KCNH2, CILP, ATP5MF-PTCD1, ROBO3, CASQ2, CIRBP, CDKN1C, RECQL5, PIK3CD, DNAH9, CCDC85C, C1QC, SEMG1, GALNT10, TLE2, ZDBF2, POLI, EIF2B2, BTC, EEA1, LAMC2, SHROOM4, HEMK1, ZNHIT2, PRRC2A, SDK1, ALG3, LLGL1, TTF1, PSD2, NCOA6, SASH3, MUC16, OR1N1, IL17D, FBLIM1, OR10K2, PSMD1, DMAC2L, OR52B6, OPA1, USP10, ELF4, NCAPD3, SMARCD1, KHK, SLC26A7, SPPL2C, HTRA2, SPTAN1, GJD3, WDR93, NWD1, DUOX2, AKAP9, OR2T11, A1BG, PRUNE2, EML4, RABL6, APC2, GPX4, TGIF1, SEMA4B, HIVEP2, OTOG, LEKR1, PYGM, KRTAP10-10, BBS2, CACNA1D, BDNF, CYP1A2, NOTO, TNS3, TMEM278, NMRK1, GTF3C5, ADAM7, ALG6, UMOD, CYP3A43, CELA2A, STARD9, GPR156, EXOSC10, PDHA2, CDCA2, RP1, MTX2, HMCN1, PASD1, CEP192, KEAP1, BRF2, COL28A1, PNPLA7, PODNL1, COQ8A, TEKT5, NAV1, PIGL, SLC22A1, PATJ, SMG6, GBP6, C1QTNF6, SBK2, KCNRG, PPP2R3A, HYAL4, MBD6, RPL14, FANCM, MKRN2, MAGEB18, FBP1, DNAJC22, CALML4, SMPDL3B, MAGI1, FAF1, CD244, RTN4RL1, TAS1R2, NCBP2L, COL21A1, CFTR, TCIRG1, PDHX, NUP210, UBQLN3, CRB1, ATP8B1, ATP10A, ATRIP, PRR30, CTTNBP2, FRY, TMEM220, KNTC1, PLXNB3, PIMREG, LRRC3, TACC1, GRSF1, TOM1, POMGNT2, SFXN4, CACNA1S, ARHGAP39, TRPV5, CIMIP2A, LAMB2, NPFFR2, NKX2-3, TMCO5A, CYB5R2, ITPRID1, SENP3, ATAD5, TCTN1, USP34, CCNB3, CEP290, KANSL1, OR4D1, AP5B1, KLHL3, CX3CR1, NLRP1, TCHH, DNAJC28, ASPM, PCSK4, VXN, PKD2L1, AHNAK, NACA, ATP10D, COL27A1, ITSN2, CA9, SNTA1, ZC3H11D, CTNND1, CFH, CLIP2, FREM3, C10orf62, MPRIP, ZBED8, TNS1, HIP1R, MUC12, OR1G1, TEC, IPO5, MAGED1, NSDHL, DNAI2, ENTHD1, NINL, THSD7A, NGEF, DRD4, ADGRV1, GLI2, USH1C, SPATA3, OR10R2, PPP1R12C, SERPIND1, RTL9, TBC1D19, CABS1, HYI, KIFC2, CDK5RAP1, SIRT2, CIPC, KRTAP19-4, TAS2R30, ZNF451, CCAR2, OTOGL, VANGL1, ADGRA2, SH3PXD2B, CRPPA, AMDHD2, KCNV2, SGSH, ACCSL, HSD17B13, P3H1, CELSR3, SPI1, OOSP2, MIS18BP1, ZNF644, TICRR, ZC3H13, DEMA1, CCER1, MASP2, ASB16, SLC9B2, CHST12, USP43, WFS1, TKTL1, OR13F1, ZNF385B, TUBB1, GARIN3, INPP5B, DNAJB12, RBBP8NL, SLC26A3, ARID4A, MOCOS, BOD1L1, ZNF620, ARRB1, MINK1, ZC3H3, AMER2, CNST, LYAR, ZNF521, MFHAS1, TCTN2, TRPV4, NSD2, L1CAM, STX3, TAS2R40, B4GALT2, IL17RC, DSG2, ADGRD2, CCDC97, OR2A5, HLA-DRB5, LAMA3, GHDC, PAX8, PSMD9, PCCB, URB1, LMOD3, NECTIN3, ABCC1, PHF20, MYO1D, CASKIN2, RETNLB, CTRL, DONSON, OR52N1, FSD1L, KLHDC2, IZUMO4, NSUN3, STK11IP, GLB1, APLP2, NUP155, TMPRSS2, COL8A2, LLGL2, SNAP29, SPTBN5, SLC26A5, RPN2, THAP1, BATF2, ITGA9, PHF11, GPAM, EPPK1, R3HCC1L, GAA, TOGARAM2, TBC1D8B, FBLN2, ELMOD1, MYLK4, CD1D, FBXW8, KLC1, DNHD1, PLCL1, BOP1, DENND1A, UNC13B, PTPRZ1, COL23A1, NT5C1B-RDH14, CHADL, HARS2, RTN4, NASP, GP6, KLHDC4, BLTP3A, PCDH15, TMEM179, UFL1, NHERF4, NHEJ1, FDXR, GORASP1, CST11, RSPH6A, NFATC3, SHANK2, TMUB2, CCDC87, FUZ, ATRX, ZNF383, KLF8, ALDH3B2, USP31, DPP10, AGAP3, OR4K2, SLCO4A1, SEMA3A, WHRN, ACHE, CFAP91, EXOSC3, SUPT6H, EXPH5, CNGA4, GCC1, CAMK1, COQ2, EPHA2, TRPM4, SETDB2, NOXA1, ELSPBP1, DZIP1, ZNF81, DCLRE1A, NOX3, GABRE, PRAME, MYO18B, PYCR1, FCER1A, MAGEC3, TRIM67, OR2W3, GPR153
Column: 41598_2019_44877_MOESM2_ESM.xlsx-S8_STRING_interactions-Archaic_IA_network
Caption: Supplementary Tables

Genes (78): MYEF2, CARF, ZNF185, VAV1, ZDHHC19, MEIS3, ZNF420, SIX5, BOD1L1, ASCC1, GRM6, DMRT3, PRDM10, RB1CC1, ZNF287, HES3, MAMLD1, ZNF516, CUL4B, ZNF501, PRDM2, STK36, NOTO, GTF3C5, FOXM1, RBPJL, ZBTB24, STAT2, SPOCD1, SSH2, NCOA6, URI1, ZNF749, TFDP3, PLXNA2, ZNF500, ZNF502, ATRX, MACC1, RNF135, AHR, GREB1, NFKBID, MFSD12, TCF3, AKAP8, SUV39H1, BRPF3, ZNF57, BRD2, ZNF816, TTLL5, ZNF510, MSS51, FMR1, ZNF572, ZNF469, PACS2, UIMC1, HTT, ZNF345, ZNF530, TBC1D22A, HR, HMGXB3, TTF1, DNMT3L, PHRF1, MCM2, TCF20, ZIK1, ATF6, TIGD3, HDAC10, ZNF292, MRTFA, ZNF442, ELOA
Column: 41598_2019_44877_MOESM2_ESM.xlsx-S9_Overlap_lists-TFs
Caption: Supplementary Tables

Genes (126): RB1CC1, ELOA, SETD5, SYNRG, SLC33A1, KIF15, NOP14, STAT2, RAB11FIP1, MYEF2, KATNA1, SLC6A15, CCNK, ASCC1, COL28A1, TP53TG5, LAMP1, ABCC12, SPAG9, NOP16, SARS2, HSCB, SRFBP1, TCF20, DOCK8, POLD3, GPAA1, COL11A1, ZNF292, CUL4B, PRKCSH, ITPRID2, TTN, VOPP1, NUP205, ANKLE2, GTF3C5, RAB23, IFT74, CCDC57, ADSL, DNAJC11, LIPC, C2CD3, ERC1, EXOSC10, COQ8A, MIIP, DHPS, LRP1B, TNRC18, UTRN, EIF4G1, PCNT, AHNAK, MOGS, SYNE2, GPR179, BRPF3, TSPOAP1, TPGS2, DNAH11, PPIC, HTT, HEATR1, ITGA11, EDEM3, RPGR, DNAH1, ZNF185, TEX264, KNL1, CSMD2, MRTFA, FMR1, CALD1, COPA, CDK16, ATRX, EVC2, TOP2A, DNAH2, CKAP5, DST, UIMC1, PTPRB, VPS13B, RTL9, TTF1, NCOA6, COL6A3, TTLL5, OSBP2, SUMO3, ALMS1, SLC12A1, ZNF469, USH2A, STARD9, AAK1, C3, ABCB10, MAST4, LMNB2, AKAP8, CDK5RAP2, RPL3, PRPSAP1, MCM2, FA2H, CEP128, IGBP1, SAMD1, TTC22, URI1, BCAS3, TEX2, MRPL23, ARHGAP29, ZNF501, IWS1, DNHD1, SLC25A45, RAB35, MTUS1, SPAG5
Column: 41598_2019_44877_MOESM2_ESM.xlsx-S9_Overlap_lists-Centrosome_genes
Caption: Supplementary Tables

Paper: PMC6560109 (part 2 of 2)
